Paper: PMC9797097
Source: Rummagene, which extracts columns of genes from supplementary tables. Genes are given as human symbols even where the study used another organism, and not in the table's order.

Column: DataSheet_1.docx-2-Locus_name
Caption: Strengthening the Reporting of Observational Studies in Epidemiology-Mendelian Randomization (STROBE-MR) checklist is presented in **Supplementary Table S1**  Click here for additional data file
Genes (57): ACAP1, ADCY3, AFF3, AGO2, ARHGAP27, BACH2, BATF3, BLTP1, C1QTNF6, CAMK4, CCDC88B, CD226, CLEC16A, COLEC10, CTLA4, CTRB2, CTSH, FAP, FKRP, FLI1, FUT2, GLIS3, HLA-C, HORMAD2, HSPA1A, IKZF4, IL10, IL27, IL2RA, IL2RB, IL7R, INPP5B, INS-IGF2, IRF2, IRF4, ITGB8, NOTCH2, OR11A1, PGM1, PHTF1, PRF1, PSMB2, PTPRC, RBM17, RGS1, RNLS, RUNX3, SH2B3, SIRPG, SKAP2, STAT4, TAP2, TBC1D22B, TOX, TYK2, UBASH3A, ZFP36L1
